Paper: PMC13719634
Gene lists read by software from the paper's tables and supplementary files (Rummagene). Names were converted to human gene symbols, whatever the organism studied; row order is not kept.

Column: DataSheet1.docx-0-gene
Genes (18): SPARC, POSTN, PAPPA, IGFBP4, MMP3, COMP, CLIC5, PI16, ABI3BP, NNMT, PDPN, TAB1, PLIN2, PRG4, TNFSF11, HBEGF, LRRC15, ASPN

Column: DataSheet1.docx-1-gene
Genes (40): LRRC15, NNMT, LRRN4CL, MYD88, MALT1, HAS1, CD55, FN1, IL1R1, LRP1, PTPN22, ABI3BP, TNFSF11, PAPPA, CD248, PLIN2, COL1A1, MMP3, VASN, HBEGF, HK2, FAP, CDH11, POSTN, SLC16A1, TAB1, BTK, CXCL12, SPARC, MXRA8, IGFBP4, COMP, DIO2, P4HB, SIRPA, ITGA11, ACKR3, SLC16A3, CLIC5, PI16
